Paper: PMC4605841
Source: Rummagene, which extracts columns of genes from supplementary tables. Genes are given as human symbols even where the study used another organism, and not in the table's order.

Column: pone.0140063.s001.docx-0-S1
Caption: Medical Subject Headings (MeSH) terms were applied to each search strategy where appropriate (see **S1 Appendix**)  Search Strategies.(DOCX)  Click here for additional data file
Genes (16): RPS13, RPS15, RPS16, RPS17, RPS18, RPS19, RPS20, RPS21, RPS23, RPS24, RPS25, RPS26, RPS27, RPS28, RPS29, RPS5
